Paper: PMC12263152
Gene lists read by software from the paper's tables and supplementary files (Rummagene). Names were converted to human gene symbols, whatever the organism studied; row order is not kept.

Column: elife-95324-supp2.docx-0-Gene_Symbol
Genes (20): IBA57, INSC, PAX1, BCKDHB, TRIM17, SLC2A6, SDR42E1, PIGN, ADGRG6, SLC25A1, MTMR11, ARVCF, POLL, EPHA4, WNT3A, MMP2, SOX6, TXNRD2, TTK, MICALL2
